Paper: PMC12812809
Gene lists read by software from the paper's tables and supplementary files (Rummagene). Names were converted to human gene symbols, whatever the organism studied; row order is not kept.

Column: can-19-1982.nxml-Table_1-Gene
Genes (7): RASGRP2 CXCL3 CCL8 GNG7 BACH2 TYR SIGLEC1
